Paper: PMC11499885
Source: Rummagene, which extracts columns of genes from supplementary tables. Genes are given as human symbols even where the study used another organism, and not in the table's order.

Column: 41420_2024_Article_2175.nxml-Table_2-Peptide
Genes (6): MAP9 MLN MTLN SMIM26 SMIM30 STMP1
